Gene lists read by software from the paper's tables and supplementary files (Rummagene). Names were converted to human gene symbols, whatever the organism studied; row order is not kept.

Genes (737): AAMP ABI3BP ACHE ACTG2 ACVR1 ACVR1C ACVRL1 ADAM15 ADAM17 ADAM28 ADAM8 ADAM9 ADAMTS1 ADAMTS12 ADAMTS8 ADAP1 ADD1 ADGRA2 ADGRB1 ADGRB3 ADGRG1 ADM2 ADRA2B AEBP1 AGGF1 AGR2 AGRN AGT AHNAK AKAP12 AKT1 AKT2 AKT3 ALB ALDOA ALOX5 AMH ANG ANGPT1 ANGPT2 ANGPTL2 ANGPTL4 ANPEP AP1M2 APC APOD APOE APOH AQP1 ARAP2 AREG ARHGAP32 ARHGDIB ASPN ATP5IF1 B3GNT3 BAD BAG2 BCAS1 BGN BICC1 BMP4 BMP5 BMP7 BMPER BMPR1A BMPR1B BMPR2 BNC2 BRMS1 BTG1 C1S C3 C3AR1 CADM1 CALCRL CALD1 CAMK2A CAMK2B CAMK2D CAMP CASP8 CAV1 CAVIN1 CBLC CCBE1 CCDC80 CCL11 CCL21 CCL5 CCL7 CCL8 CCR2 CCR3 CD163 CD24 CD2AP CD34 CD36 CD44 CD46 CD82 CDC42 CDC50B CDH1 CDH11 CDH13 CDH2 CDK14 CDKN1A CDKN2A CDS1 CEACAM1 CEACAM5 CEACAM6 CEP170 CEP295 CFP CGN CHAD CHD4 CHI3L1 CHP1 CHP2 CHRDL1 CHRNA7 CIB1 CKMT1A CLDN1 CLDN3 CLDN4 CLDN7 CLEC2B CLEC3B CLIC4 CLU CMA1 CNN1 COL18A1 COL1A1 COL1A2 COL3A1 COL4A1 COL4A2 COL4A6 COL5A1 COL5A2 COL6A1 COL6A2 COL6A3 COL7A1 COMP CREBBP CRIP2 CRIPTO CRISPLD2 CSF2RB CSPG4 CST7 CTNNB1 CTNND1 CTSG CTSH CTSK CTSL CUL1 CX3CL1 CXADR CXCL10 CXCL11 CXCL12 CXCL13 CXCL17 CXCL8 CXCR2 CXCR3 CXCR4 CYB561 CYBB CYP1B1 DAG1 DCC DCN DDR2 DENND5A DENR DESI1 DICER1 DLC1 DLG1 DLL4 DPT DPYSL3 DSC2 DST ECM1 ECM2 ECSCR EDN1 EGF EGFL7 EGFR EGLN2 EGLN3 EIF2AK3 EIF4E2 EIF4EBP1 ELF3 ELK3 ELOB ELOC EMCN EMILIN1 EMILIN3 EMP3 ENO1 ENO2 ENO3 ENPEP ENPP2 EP300 EPAS1 EPCAM EPHA1 EPHA2 EPHB1 EPHB3 EPHB4 EPN3 EPS8L1 ERBB2 ERBB3 ERBIN EREG ERMP1 ESRP1 ETV4 EVI2A EVPL F11R F3 FAM174B FAP FASLG FBLN1 FBLN5 FBN1 FBN2 FBP1 FERMT2 FGF18 FGF2 FGF9 FGFR1 FGFR2 FGFR3 FGFR4 FGL2 FHL1 FLI1 FLT1 FLT4 FMOD FN1 FOXC2 FOXO4 FRAS1 FREM1 FREM2 FST FSTL1 FUT3 FXYD6 GALNT7 GATA4 GDF15 GDF5 GDF6 GIMAP4 GIMAP6 GJA5 GLYR1 GPI GPX1 GREM1 GRHL2 GSN GTF2I GZMK HAPLN1 HAS1 HDAC5 HDHD3 HEG1 HGF HIF1A HIPK1 HIPK2 HK2 HK3 HKDC1 HMOX1 HOXA5 HOXA7 HOXB13 HOXB3 HPSE HRAS HSD17B12 HSP90B1 HSPB1 HSPG2 HUNK IBSP ICAM1 ID1 ID2 ID4 IFNG IGF1 IGFBP4 IGFBP7 IL10RA IL11 IL13RA2 IL15 IL18 IL1A IL1B IL1RN IL33R IL6 ILK INHBA INHBE IRF6 ISL1 ISLR ITGA1 ITGA11 ITGA2 ITGA3 ITGA5 ITGA6 ITGA7 ITGA8 ITGA9 ITGAM ITGB1 ITGB1BP1 ITGB2 ITGB3 ITGB4 ITGB6 ITGB7 ITGB8 ITM2A JAG1 JAM2 JAM3 JCAD JUN KCNJ8 KDM1A KDR KISS1 KLK3 KRAS KRIT1 KRT1 KRT14 KRT19 KRT7 LAD1 LAMA1 LAMA3 LAMA4 LAMA5 LAMB3 LAMC1 LAMC2 LDHA LEFTY1 LGALS1 LHFPL6 LIFR LLGL2 LOX LOXL2 LRG1 LTBP4 LUM LY96 MAF MAP2K1 MAP2K2 MAP2K4 MAP3K7 MAPK1 MAPK3 MAPKAPK3 MCAM MED1 MED23 MEOX2 MET MFAP4 MGAT5 MGP MISP MMP1 MMP10 MMP12 MMP13 MMP14 MMP17 MMP2 MMP24 MMP3 MMP9 MMRN2 MPDZ MRC1 MS4A4A MS4A6A MT3 MTA1 MTBP MTDH MTOR MUC1 MYC MYCL MYH11 MYLK MYO1D MYO5C NAA15 NAP1L3 NCAM1 NDNF NDP NDRG1 NF1 NF2 NFAT5 NFATC2 NFKB1 NID2 NME1 NME4 NODAL NOS2 NOS3 NOTCH1 NOX5 NPR1 NR3C1 NR4A1 NR4A3 NRCAM NRP1 NRP2 NRXN1 NRXN3 NTRK1 NUCLEOLIN OAS1 OCLN OGN OLFML2B OVOL2 P3H1 P3H2 PALM2AKAP2 PCOLCE PDCD10 PDCL3 PDGFA PDGFC PDGFRB PDK1 PDPN PEBP4 PECAM1 PFKFB1 PFKFB4 PGK1 PIK3CA PIK3CD PIK3CG PIK3R1 PIK3R2 PIK3R5 PIK3R6 PITX2 PKM PKN1 PKNOX1 PLA2G10 PLA2G2A PLA2G2D PLA2G3 PLAU PLAUR PLCG1 PLCG2 PLEKHO1 PLS1 PLXDC1 PLXNC1 PLXND1 PMP22 PNPLA6 POPDC3 POSTN PPFIBP2 PPL PPP1R16B PPP2CB PPP2R1A PPP3R1 PRELP PRF1 PRKCB PRKCG PRKCZ PROK2 PROM1 PRR15L PRSS22 PRSS8 PTEN PTGDS PTGIS PTGS2 PTK2 PTK2B PTK6 PTPRB PTPRC PTPRM PTTG1 PTX3 PXDN PYCARD QKI RAB25 RAC1 RAC2 RAF1 RAMP1 RAMP2 RB1 RBL1 RBL2 RBM47 RBPJ RBX1 RELN RGCC RHOA RNH1 ROBO4 ROCK1 ROCK2 RORA RORB RPS27A RPS6KB1 RPS6KB2 RRAS RTN4 RUNX1 RUNX1T1 S100A14 S100A7 S1PR1 SACS SAMSN1 SCG2 SCNN1A SDC4 SELE SEMA3E SERINC5 SERPINA1 SERPINE1 SERPINF1 SERPING1 SERPINH1 SET SETD2 SFRP1 SFRP2 SH2B3 SH2D3A SH3YL1 SHB SIRT1 SKP1 SLC12A6 SLC2A1 SLC35A3 SLC37A1 SLC44A4 SLIT2 SLPI SMAD1 SMAD2 SMAD3 SMAD4 SMAD5 SMAD9 SMC3 SMOC1 SMURF1 SMURF2 SNAI1 SNAI2 SNAI3 SNRPF SOD1 SORD SOX17 SOX2 SOX9 SP1 SPARC SPARCL1 SPDEF SPHK2 SPINK5 SPINT1 SPOCK3 SPP1 SRC SRF SRGN SRPK2 SRPX2 SSTR2 ST14 STAB1 STAB2 STAT1 STAT3 SULF1 SV2B SYK SYNE1 TACSTD2 TAL1 TBX1 TBX4 TBXA2R TCF20 TCF3 TCF4 TEK TF TFDP1 TFPI2 TGFB1 TGFB2 TGFBI TGFBR2 THBS1 THBS2 THBS4 THY1 TIE1 TIMP1 TIMP2 TIMP4 TJP2 TJP3 TLR4 TMC6 TMEM100 TMPRSS2 TMPRSS4 TMPRSS6 TNC TNF TNFRSF12A TNFRSF1A TNFSF10 TNFSF12 TNFSF13 TNMD TNN TNS1 TNXB TOM1L1 TP53 TPM2 TPSB2 TPSD1 TSHR TSPAN1 TWIST1 TWIST2 TXNIP TYMP UBA52 UTS2 VAMP8 VASH1 VAV2 VAV3 VCAM1 VCAN VEGFA VEGFB VEGFC VEGFD VEZF1 VHL VIM VIT VPS13A VSIG4 VWA1 VWA2 WARS1 WIPF1 WNT5A WNT5B WWTR1 ZC3H12A ZCCHC24 ZEB1 ZEB2 ZFPM2 ZFYVE16 ZFYVE9
Column: 41598_2021_92335_MOESM1_ESM.xlsx-gp_EXT-gp_FOCAL-HUGO; 41598_2021_92335_MOESM1_ESM.xlsx-gp_EXT-gp_NON-HUGO; 41598_2021_92335_MOESM1_ESM.xlsx-gp_FOCAL-gp_NON-Unnamed_0
Caption: between the EXT-PNI versus Non-PNI or Focal-PNI groups, with few significant downregulated genes (Fig. **1**)  Supplementary Dataset 1

Paper: PMC8222302
